Paper: PMC9357053 (part 2 of 3)
Gene lists read by software from the paper's tables and supplementary files (Rummagene). Names were converted to human gene symbols, whatever the organism studied; row order is not kept.

Column: NIHMS1810045-supplement-07.xlsx-Ciliated-gene
Caption: both cell types. In both HBE and HNE datasets (Fig. S2, Table S3 and **S4**)
Genes (694): DYNC2H1 ICA1L PRKAR1A C3 KIF19 TMEM67 FAM227A IGFBP7 CDKL1 IQCK DNPH1 ANKRD37 FHAD1 HSPH1 TFPT DNAH5 BAALC PARP14 CDS1 EZR ST3GAL6 KIF6 LXN SLC44A4 SAXO2 ANKRD42 SAMHD1 SMPD2 TFF3 CFAP52 CAPS2 MAP9 FAM229B SLC11A2 SHROOM3 TUBA1A MYEF2 ARFGEF3 LCA5L MAP6 TNFRSF19 CD59 DNAH9 LRRC4 CFAP73 SPATA6L MORN5 GON7 DNAI7 CWH43 HLA-DRB5 SLC22A4 C21orf58 SPAG8 LRRC23 CFAP299 DNAH2 SLFN13 LRRC10B ISG15 ARHGAP18 CAPSL CEP83 PLCH1 NICOL1 CCDC30 CCDC40 DNAAF3 PRR29 GOLM1 CCDC157 DRC12 FRMPD2 NEK11 DPY30 TXNRD1 CDKN2A CEP162 CARS1 STOML3 GIPR VSTM2L MDM2 CCDC74B CLXN KRT23 RRAD TBC1D8 SHANK2 DNAAF4 GCC2 PACRG SPMIP6 GDF15 CYB5D1 CEP126 CEP97 CFAP77 FABP6 AKAP14 AK7 IFT25 DNAH12 MGLL DNAH1 TP73 TMEM45B CFAP263 MPV17L CIMIP2B RABL2B ANKFN1 RPGRIP1L CYSTM1 PPP1R42 ZDHHC1 DZIP3 CCDC148 NUCB2 C2orf81 ITGA2 IGFBP2 SAXO6 CC2D2A KLHL6 BBOF1 IFT43 SLC6A20 WDR49 ATG9B OMG KIF21A MYLK DUSP4 ANKRD45 USP2 CD164L2 SPEF2 MAPRE3 TTC21A DNAAF6 DNAH7 CCDC181 FUZ CYB561A3 FGGY MAP1A IFITM10 CDC42EP3 EPCAM PLCB4 CST6 CFAP300 CFAP298 RGCC CLIC6 CD38 PSENEN SYT8 CES1 LMLN ROPN1L ANKRD28 ALDH3A1 BHLHE41 PRR7 CABCOCO1 CCDC146 TEKT4 FOXP1 AK9 C20orf96 CCDC89 CNTRL SORBS2 RAD9A CFAP54 PSCA CES2 AKAP9 IFT122 LRRC73 CRACDL CAPN12 BAIAP3 CATIP RUVBL2 COPRS B9D2 ABCA13 ATP5IF1 DZANK1 PZP ACAP1 DYNLT5 DLEC1 LGALS3 MYCBPAP NUPR1 DNAAF11 ODF2 DRC3 PLAAT4 ODF2L CFAP95 GSTA3 CFB B3GNT7 RPA3 PPIL6 IFI27 RGS22 FAM161A TMEM123 HACD4 SPTBN1 CFAP53 CBY1 DRC4 SPATA18 MAK CD74 STK33 DNAI1 PIP RPGR CCDC33 CTXN1 TMEM212 CIMAP1B WDR90 STOM CIMAP3 PIGR ANKRD66 DNAH3 CCDC160 MUC4 CFAP47 CNIH3 CES4A GLIS3 CCDC81 POLQ DRC2 LRWD1 NCF2 SPAG17 AGR3 CFAP74 CERKL DNAJA4 CFAP119 DCDC1 RAB11FIP1 RIPOR2 CFAP161 ALOX15 AHNAK2 NWD1 MACC1 EML1 NCALD IGSF10 STOX1 LAYN PPOX FANK1 DYNLT1 CGN DNAI2 DHX32 P4HTM CLDN3 GPR162 IQCE GRM7 ARMC2 CFAP43 CFAP184 FSTL1 EFCAB10 HAGHL LDLRAD1 VWA3A CFAP58 LPAR3 MUC16 TIPE1 IRX3 BCL2L1 IFT140 IRF1 CFAP91 SPAG16 LCA5 PLEKHG7 RUVBL1 CFAP44 LRTOMT FAM47E POLR2I LRRC71 DTHD1 PROS1 NQO1 ANKRD54 DUSP18 IDH2 PIERCE1 PLPPR3 DRC7 SPATA33 IFT54 ARMC3 C11orf97 PHTF1 RSPH14 RAMP1 C22orf15 AKNA EFHC1 MORN3 EFCAB6 NME7 C1orf87 PALMD CIMIP1 MDH1B IFT46 SPACA9 TMEM231 IFT74 TNNI2 ENDOG TMEM232 CEP290 B9D1 RAET1E KIF3A GDA HLA-DQA1 HSPBP1 SLC34A2 ZNF487 TTC16 ALCAM PLAAT2 HLA-DPA1 SEC14L1 IFT56 DYNLT2B AKAP6 CCDC69 MS4A8 TMC5 DNAJB13 LBH GSN HSP90AA1 ANXA1 IK SLC47A2 SSBP4 ODAD2 INHBB TIMP4 RIBC2 CDHR4 CFAP90 DYNLT4 BEST4 CIBAR2 RP1 CLMN C1orf141 KCNRG ANKDD1B UBXN11 PRR15 DIXDC1 RIBC1 DRC11 RHPN1 PLTP BASP1 CFAP221 RSPH4A DZIP1 DYNC2I1 TUBB2A RSPH9 IFT172 C12orf75 GET1 NME5 HHLA2 ENKD1 POU2AF1 C10orf95 FAM81B VWA5A PCSK1N FAM216B FTH1 DYNLRB2 ARMC9 TTC29 HIPK1 SMIM22 ENPP4 WDR19 IFT27 PLAC8 HYDIN DRC1 ENKUR DAPP1 UCP2 MROH9 LRRC49 SANBR CCP110 CFAP107 CCDC191 TEX9 DYNLL1 CFAP251 CFAP45 NEK10 BCAS1 SLC4A11 FILIP1 CFAP36 DEGS2 NEK5 WDR38 PKN1 CFAP100 IFTAP FOXJ1 SPA17 IFT88 ANXA3 CIMIP6 DUOXA2 LAMC2 DGCR6 TSNAXIP1 CCDC78 ALMS1 SLC6A6 ATP6V0A4 P4HA1 DIAPH2 CCDC13 CCDC34 IQUB TRIP13 TCTN1 DPCD SAA4 CTSS RSPH3 DZIP1L DNAH6 CSPP1 SPATA4 KLHDC9 SAMD15 SPAG6 TEKT1 COBL IFT57 SAA1 COL28A1 CCN2 EFCAB12 ALDH3B1 IFT81 DDX60 PCM1 PLAAT3 TC2N LIAT1 TSGA10 NPHP1 SCGB2A1 ZMYND10 UBXN10 KIF9 CIB1 C11orf16 CRIP1 TGM2 MORN2 ORAI2 SLC2A12 AGBL2 CFAP126 CCDC39 ZSCAN18 PKIG PIH1D2 PTPRN2 LRRC46 GLB1L MATCAP2 CFAP70 CHST9 LDLRAD4 IFT22 STMND1 ODAD1 TUBB4B GAS2L2 CLU UFC1 MYH14 CFAP57 DUOX2 CDHR3 PLEKHS1 CYP4B1 PRSS12 HOATZ CCDC190 SMIM5 GRAMD2A STX2 MNS1 CCDC17 DNAH11 EFHB DNAI4 RABL2A ENO4 CCDC180 CFAP69 LRRC34 SPAG1 TSPAN6 PGM2L1 ITGB8 TMEM190 CFAP46 EFHC2 SAA2 KIF3B TOGARAM2 CYP2W1 SLC7A2 COL21A1 SPATA17 CPLANE1 LZTFL1 ADGRF1 TMEM107 DAW1 DENND6B TPPP3 HDAC9 AK1 B3GNT5 ARMH4 HILPDA MINDY4 RAB36 ECT2L SNTN CCDC80 PRDX5 AK8 TEKT2 DNALI1 FLACC1 TTLL7 LGALS2 RBM38 DYDC2 ADGB TSPAN19 MUC20 HS3ST6 DNAL1 CFAP210 CCL28 CATSPERD ULK4 DCDC2B PROM1 CIMIP5 MIA ZNF440 ESRRG FAM107B CCDC170 APOL1 IFT38 CFAP65 SYNE1 MAPK15 RSPH1 CFAP96 OSCP1 FSD1L VWA3B NUDC HLA-DRA CFAP276 ODAD3 CAPS TTLL9 CFAP157 TSPAN1 TOGARAM1 ABHD11 NBEA SPEF1 LRRIQ1 GK CDC14A GBP3 PCDH19 NHLRC4 MUC15 LRP11 DRC8 BBS5 DNAI3 EPPK1 BCO2 KIF27 DRC10 FMN1 CETN2 RFX2 RBM24 DYNC2I2 MRLN KCNE1 OSBPL6 TTLL10 DNAAF1 PLEKHB1 ZBBX TMPRSS3 ZNF474 HLA-DRB1 SFXN3 MARCHF10 CROCC MOK SERPINA1 CCDC74A FBXW9 BPIFB1 FBXO15 DMKN LEMD1 CP TXLNB ARL3 INTU ANKUB1 WDR54 ERICH3 C6orf118 C7orf57 SPATA6 DYNC2LI1 JHY KNDC1 CKB DNAH10 MLF1 FBXO36 TMT1A ZNF273 SLC23A1 HSD11B1L RHOU CCL15 MAP3K19 RFX3 CCDC60 CFAP144 DRC9 BPGM TRMT9B ARHGAP39 MYB TEX26 APOBEC4

Column: NIHMS1810045-supplement-07.xlsx-Goblet-gene
Caption: both cell types. In both HBE and HNE datasets (Fig. S2, Table S3 and **S4**)
Genes (68): HS3ST1 PAPSS2 APOL1 CD59 C3 TMEM123 PNCK FZD8 CXCL6 PDZK1IP1 ANKRD36C TC2N SAT1 APOL2 VEGFA LEMD1 SOX4 SLC6A8 STC1 MDK LCN2 SLFN5 CXCL17 AGR2 TMEM45A IRAK3 PRSS22 IGFBP3 PTHLH ADAM28 PLOD2 CSTB MUC1 CYSLTR1 WFDC2 TMSB10 CP ITGB2 P4HA1 ANXA3 TNFAIP2 BHLHE40 TMSB4X BPIFA1 RARRES1 LDHA FTH1 SLPI NDRG1 TMC5 ARRDC3 ERO1A MARCKSL1 MUC5B QSOX1 PLK2 ADM MALL SACK1A EGLN3 SLC2A1 CEACAM6 TF RAI14 VMO1 CALB1 SRD5A3 PIP

Column: NIHMS1810045-supplement-07.xlsx-Ionocytes-gene
Caption: both cell types. In both HBE and HNE datasets (Fig. S2, Table S3 and **S4**)
Genes (242): BRCA2 WDR76 CCDC34 CDCA3 CIP2A BTG3 PIMREG SKA1 H2AC14 CEP78 STMN1 NEK2 NMU RRM1 CKAP2 MT2A UBE2T ITGA6 BUB1B PRC1 FADS1 CAV1 CDC25C XRCC2 CDC25B DEK CDCA2 MCM7 HMGN2 MND1 CDC45 RACGAP1 FANCI AKR1B10 TUBB6 DSG3 CENPE S100A2 LMNB1 DEPDC1B CENPN DEPDC1 PKMYT1 MAD2L1 KIFC1 CENPA SQLE SACK1D ORC6 BRCA1 IKBIP ZWINT FAM111B ANLN DSP ARHGAP11B EXO1 KNSTRN PCNA TOP2A MSN TPX2 CEP55 MCM10 CLSPN H2AC12 MT1E CIT TK1 MYBL2 PHF19 MCM5 CDC20 CSRP2 CDCA5 DIAPH3 HELLS MT1X RPA3 SGO1 FSCN1 H2AZ1 H2AX KRT13 FGFBP1 TPM2 ENO1 H3C8 H1-3 FABP5 EZH2 KIF20A ARHGAP11A CDKN3 KIF20B TUBB4B CCNB2 UBE2S PTTG1 KRT6A NCAPH CALD1 HMGCS1 TUBA4A EPB41L2 HMGB3 CENPK POC1A LDHA CDT1 SPC25 FOXM1 TACC3 CKS2 PKP1 SLFN13 BUB1 PCLAF CDCA4 CENPW PRR11 RRM2 TRIP13 STIL TTF2 KIF14 NCAPG H1-5 DTYMK KRT14 NDC80 ACAT2 NETO2 KIF2C MELK H2AC16 KIF15 UBE2C TUBB CENPM SKA3 CENPU PBK CDCA8 NOTCH1 NCAPG2 DUT CCNA2 KIF4A TUBA1B ERCC6L CENPH GINS2 AURKA DNMT1 NUSAP1 H3C4 GTSE1 INCENP PLK4 CHEK1 CAVIN1 MCM4 KPNA2 MXD3 TROAP AMOTL1 DSC3 PSRC1 BIRC5 FADS2 KRT16 SGO2 CTSV FBXO5 KIF23 TTK CCDC18 CDK1 PLP2 FEN1 H2AC17 GPSM2 ESCO2 CD109 CKAP2L ATAD5 DBF4 SFN ATAD2 DTL KIF18B MCM3 CKS1B KIF11 C21orf58 H1-1 KLK10 S100A16 CCNB1 TYMS SMC4 APOBEC3B PARPBP NCAPD2 SMC2 HJURP CENPF CDC6 SPAG5 LTB4R MCM6 MKI67 TXNDC17 SNCA FLNA KRT5 TMPO ASPM CCDC3 S100A10 DHFR SERPINB4 H4C3 ECT2 DLGAP5 BRIP1 HMMR RAD51AP1 AURKB ANP32E NUF2 ASF1B KRT17 ATP1B3 MIS18BP1 SCD TUBA1C GMNN KNL1 HMGB2 CDCA7

Column: NIHMS1810045-supplement-07.xlsx-RDC-gene
Caption: both cell types. In both HBE and HNE datasets (Fig. S2, Table S3 and **S4**)
Genes (101): HOMER3 TPM1 AKR1B1 RARRES2 CLNK STMN1 PLCB4 ATP6V0A4 PDE1C DMRT2 ANXA3 NEURL1 ESRRG ENC1 NRIP3 MEX3A SCUBE2 MARCKSL1 TMSB4X HMGB3 RCAN2 TFCP2L1 NICOL1 NCAM1 PLCG2 DTNA FBXO32 RBP1 UCP2 LPIN2 SLC2A12 CFTR ASCL3 SLC12A2 NRP1 SPTBN1 PHLDA1 HILPDA STAC2 STAP1 POSTN AP2B1 TMEM123 GUCA1A HES6 BCL2 ADGRF5 FAM13C TUBB KIT FOXI1 JAM3 KCNMA1 KRT7 UBE2S NCOA7 SLC43A2 BTG2 IGF1 SOX4 HSP90AA1 ATP2A3 TMPRSS11E ITPR2 MUC20 IQGAP2 HEPACAM2 RXYLT1 PROX1 KLHL23 SEC14L1 TFF3 SPIC TUBB2B SOX9 FGF1 FTH1 CLCNKB SLC14A1 AVIL RASSF6 NREP TMEM61 ANK2 FAM43A EPCAM BSND MARCHF10 DGKI GOLM1 NCALD ITIH5 AZGP1 FOXP1 CLCNKA TUBA1A IDH2 CDA PLK2 THBS1 PTGS2

Column: NIHMS1810045-supplement-11.xlsx-Cluster_0-gene
Caption: components and a resolution of 0.1 visualized the distribution between 10 clusters (Fig. 5A, **Table S8**)
Genes (30): F3 RDH10 CSTA EPAS1 SERPINB3 PTMS S100A14 GCHFR RHOV S100A6 KLK11 FAM3D ID1 CTSC TACSTD2 TNFSF10 CDC42EP5 CXCL17 KRT19 AKR1C2 UPK1B TCN1 ATP1B3 DAPL1 LMO4 MDK S100P AQP5 KLF5 MGST1

Column: NIHMS1810045-supplement-11.xlsx-Cluster_1-gene
Caption: components and a resolution of 0.1 visualized the distribution between 10 clusters (Fig. 5A, **Table S8**)
Genes (471): RUVBL1 DEGS2 CIB1 RBM24 CFAP210 RABL2B ALDH3B1 MUC16 TSNAXIP1 LRWD1 CDKN2A PLAAT2 CFAP107 CROCC DRC9 DNAH10 ZNF440 CIMIP6 HSPA4L CCDC81 CETN2 C1orf141 STX2 PIH1D2 TP73 JAG2 ORAI2 C22orf15 EFCAB12 IFI27 DYDC2 DMKN CCDC78 SULT1A1 DNAI3 NEK11 SPATA6 NWD1 ZNF474 FAM81B CCDC146 DNAH12 RSPH14 CFAP100 CAPS STMND1 UBB IFT43 MOK DRC8 TEKT1 CYSTM1 SPAG6 CCDC74B DCDC2B SPA17 TMEM231 C20orf96 ARHGAP18 CCDC180 FHAD1 DRC3 PGM2L1 B9D2 SCGB2A1 IFT54 ATF7IP2 SANBR DNAI4 CFAP69 ZDHHC1 AKNA ZNF487 ODAD1 CTXN1 RABL2A B9D1 RIBC2 ENKUR FAM227A CFAP298 ENPP4 BAALC DRC4 IQUB C21orf58 LMLN STK33 NQO1 CIBAR2 LCA5 DNAAF4 RAB36 ALDH3A1 DTHD1 ICA1L WDR49 EFCAB10 CCN2 CFAP58 AHNAK2 OMG FBXL2 LRRC73 CFAP73 KIF21A ANKUB1 CPLANE1 IFT81 MDH1B NCALD LAYN CIMAP3 CFAP91 CCDC39 FBXO15 IFT88 RPGR PKIG CEP162 CCDC191 GSTA2 IFT57 LRRC10B LIAT1 SPATA6L CC2D2A CAPS2 RGS22 DNPH1 KCNE3 HYDIN KLHL6 SFXN3 RSPH9 ARMC2 LXN IGFBP7 SPAG8 KCNRG PLPPR3 IFT27 MORN3 VWA3A MAP1A UBXN11 TTC21A CFAP299 DNAH5 LRRC49 MYB AK1 GDA FSD1L CCDC30 USP2 DNAH7 C6orf118 DNAH11 DNAL1 LRRC23 WDR54 DYNLRB2 RSPH1 FOXJ1 TUBA1A ODF2 DNAH3 LDLRAD1 TIPE1 SPAG1 MLF1 ANKRD66 GON7 CFAP54 CFAP263 MAK PACRG TTC29 MORN2 ECT2L SPATA33 MORN5 LZTFL1 TCTN1 CFAP43 POU2AF1 SORBS2 STOML3 CRACDL NEK5 IFT172 TPPP3 FAM216B CLXN RUNDC1 TNFRSF19 CARS1 CFAP70 KIF9 SPACA9 DNAI7 ZMYND10 CFAP74 NEK10 CATSPERD HS3ST6 HILPDA DIAPH2 SPMIP6 ZBBX CFAP90 TSPAN19 COL21A1 ANKRD37 DRC10 MARCHF10 FAM229B CYP4B1 IRF1 DYNLT5 NHLRC4 RPGRIP1L DPCD CLDN3 ROPN1L NUDC TMEM67 SAXO2 KIF3A HOATZ CCDC69 ERICH3 DRC1 CFAP161 MAP9 PLAC8 BBS5 CFAP65 C7orf57 ODAD2 CIMAP1B CFAP126 IFT56 RFX2 AK7 LRRC46 CABCOCO1 HSPH1 CFAP47 GPR162 UCP2 P4HTM CRIP1 CDC14A PRR29 MYH14 DUSP18 SPAG17 SPEF1 PPP1R42 TMEM232 DNAI1 CES1 C11orf16 CLMN TSGA10 CYB561A3 NME5 DLEC1 DIXDC1 MNS1 SPATA18 RIBC1 GAS2L2 DNAJB13 TMEM107 BEST4 KLF2 IFT38 TUBB4B DNAAF11 DYNC2I1 KIF27 LRRC4 PPOX BAIAP3 CCDC170 B3GNT5 CST6 DZIP1L PSENEN CFAP95 DNAAF3 RIPOR2 CES4A DZIP3 DNAI2 WDR90 SQLE SPEF2 ERBB4 CFAP96 RAET1E SPATA4 DCDC1 CCDC74A SFI1 CTSS FAM161A LRRC61 RSPH3 IFTAP DYNLT4 MAPK15 DRC11 CD164L2 CFAP300 EFCAB6 TEX9 JHY CNTRL DNAH6 CFAP157 CFAP77 PIERCE1 ABHD2 CFAP119 VIM CCDC17 ST3GAL6 UBXN10 KIF19 LRRIQ1 DZIP1 MAP3K19 SPAG16 IGFBP2 CIMIP1 DENND6B CCDC34 FRMPD2 STOX1 PLEKHG7 DNAH9 DYNC2H1 FILIP1 SLC22A4 CCDC80 AGBL2 CFAP221 KNDC1 C11orf97 PCM1 MS4A8 RUVBL2 ULK4 IFITM10 PLTP IGFBP5 TOGARAM2 AK9 ANXA1 LRRC34 ENPP5 C12orf75 TTLL10 CFAP45 VSTM2L ADGB RP1 SAMHD1 SLC44A4 SYT8 EFHB TEKT2 IFT22 MYEF2 LRRC71 LGALS3 GSTA3 TSPAN1 DNAAF6 CCDC40 TMC5 SMIM5 SNTN DNAJA4 CFAP276 BCO2 FXYD3 DAW1 CCDC190 UFC1 EFHC2 ODF2L C2orf81 IK DRC7 PSCA RRAD CDHR3 OSCP1 NPHP1 ODAD3 LRTOMT IQCE EFHC1 FANK1 PROM1 AGR3 KCTD12 CSPP1 CFAP46 BBOF1 CAPSL GSTA1 SMIM22 TMEM190 NFASC CFAP251 NUCB2 CFAP144 CKB CFAP53 CFAP36 CFAP57 SLC7A2 SYNE1 BCL2L1 DNAH2 DYNLT2B PPIL6 LCA5L DRC12 MUC15 CCDC60 CFAP184 SPATA17 RSPH4A CFAP52 BASP1 DNALI1 CDS1 VWA3B NUPR1 CCDC181 MAP6 CLU HACD4 CERKL CCDC33 ABCA13 AKAP14 CEP126 CD59 SLC6A6 CDHR4 WDR38 CATIP CCP110 RFX3 PLEKHS1 DNAAF1 PALMD ARMC3 CIMIP2B DRC2 CFAP44 HAGHL KCNE1

Column: NIHMS1810045-supplement-11.xlsx-Cluster_2-gene
Caption: components and a resolution of 0.1 visualized the distribution between 10 clusters (Fig. 5A, **Table S8**)
Genes (49): MUC1 CFD HES4 NDRG2 ANPEP CYP2A6 ATP10B VSTM2L ALDH1A3 ACSL1 STEAP4 ANKRD36C TM4SF1 WFDC2 ITGB2 MUC4 CXCL17 ADIRF CEACAM6 SLPI MMP7 LCN2 HLA-DRB1 PIGR BPIFB1 HOPX IL1R1 FOLR1 CD74 KRT7 HSD11B2 VMO1 ATP12A CX3CL1 MSLN TFCP2L1 PRSS23 LRRC26 AZGP1 RDH10 MGST1 ATP6V1B1 MACC1 SGK1 GABRP SLC34A2 LYPD2 MESP1 XBP1

Column: NIHMS1810045-supplement-11.xlsx-Cluster_3-gene
Caption: components and a resolution of 0.1 visualized the distribution between 10 clusters (Fig. 5A, **Table S8**)
Genes (19): YJEFN3 NUDC KIF9 ZFAND2A IFITM3 CTXN1 DCXR DUOXA2 PCCA CLIC3 LRRC49 OSCP1 CRIP1 IFI27 MUC15 RARRES1 PCSK1N IFI6 HMGN2

Column: NIHMS1810045-supplement-11.xlsx-Cluster_4-gene
Caption: components and a resolution of 0.1 visualized the distribution between 10 clusters (Fig. 5A, **Table S8**)
Genes (167): CRLF1 KRT15 AQP3 SERPINB13 HSPG2 CEBPD IGFBP3 SNCG HSPA5 PTTG1 SACK1A WNT4 AHNAK2 IL18 HIF1A FRMD6 SYT12 COL17A1 KRT23 WNT10A SLC38A5 KRT6A MMP28 CDH3 CHI3L1 KRT17 BCAM VEGFA RBP1 TUBA4A GPX3 PALLD CAV2 FAT2 CYP26A1 KRT5 MT1X TFPI2 TINAGL1 NR1D1 ITGB4 PHLDA2 SFN CLDN1 PTMS FSTL3 TIMP1 AKR1C2 FHL2 NBL1 FLNA PKP1 FXYD5 LTBP4 EREG NDRG1 DSC3 ACTN1 PLAUR GJA1 CAVIN1 ATP1B3 MMP9 GADD45A LAMA3 UPP1 DST ETS2 TP63 TGFBI TNFRSF12A FYB1 FBXO32 ARL4D CLCA2 CLMB FGFBP1 TNS4 CD81 MFGE8 GJB2 KCNMA1 CALD1 KRT16 COL7A1 ENO1 ST6GALNAC2 LGALS7B TGM1 VSNL1 MT2A S100A16 S100A14 AKR1C1 FBLN1 HOMER3 CD109 ITGA2 TSLP IGFBP7 SERPINB5 PHLDB2 CCND1 CRABP2 TMEM40 TSPAN4 MSN MYL9 MMP13 TUBB6 IER3 CAV1 MMP2 IFITM3 LGALS1 TPM2 IL1RN GPNMB CD44 RRAS ID1 LDLR CTSH PMEPA1 PLP2 LRRC8A EHD2 HSPB1 G0S2 FSCN1 RASSF6 LGALS7 JAG2 GAPDH TPRG1 S100A2 TMSB4X IGFBP2 ETS1 ANGPTL4 MT1E CAMK2N1 LAMB3 SERPINF1 FERMT1 IGFBP6 DHCR7 RBBP8 STMN1 TIMP3 LOXL4 COXFA4L2 ADAMTS1 LDHA CAVIN3 JAG1 APP SCD DSG3 SH3BGRL3 S100A10 ALDH3A1 ECM1 ITGA6 MRC2 LAMC2 CDH6

Column: NIHMS1810045-supplement-11.xlsx-Cluster_7-gene
Caption: components and a resolution of 0.1 visualized the distribution between 10 clusters (Fig. 5A, **Table S8**)
Genes (170): TOP2A MTHFD2 SCD EZH2 ANLN ASF1B KIF20B CDCA5 LDHA RRM2 CLCA2 FDPS MT1X KPNA2 PCNA CENPM TPX2 PBK CDK1 CENPK SKA3 S100A2 ATP1B3 SERPINB5 CDT1 KIF11 IGFBP2 DTL PTMS LRRC8A KLK10 CDC6 SMC4 KLK11 POGLUT3 FADS1 E2F7 CENPF HMGB2 MKI67 ORC6 MYBL2 KRT6A PRC1 SPINK5 STMN1 GAPDH VSNL1 CENPU DHCR7 KRT5 KIF14 MCM10 NUSAP1 CCNB1 COXFA4L2 ATAD5 MCM7 MT1E ENO1 LGALS7 TK1 TPM2 CENPH SMC2 S100A14 KNL1 NMU PLP2 CLMB FGFBP1 GSTM3 FASN MMP28 ODC1 CEP55 CRABP2 CENPW CENPE IGFBP6 H2AX FLNA FABP5 ARHGAP11A PCLAF SGO1 AQP3 UBE2T DBF4 PHF19 BUB1 DLGAP5 LGALS7B DSC3 TUBA1B SHCBP1 TUBA4A CD44 KIF2C TUBA1C MCM3 IDI1 ZWINT DEPDC1 FAM111B MCM6 TUBB SQLE SGO2 S100A16 HMGB3 NBL1 BTG3 SFN TTK HMGN2 ECT2 TSPAN4 CKAP2L CDCA2 UBE2C GMNN CDKN3 GINS2 HELLS FANCI ASPM MELK MT2A PKP1 MND1 CKS2 S100A10 TUBB6 CKAP2 BRCA2 FXYD5 NUF2 UBE2S NDC80 EIF4EBP1 LGALS1 AURKB LMNB1 NCAPH TIMP1 CKS1B MAD2L1 CLSPN H4C3 PLK4 TUBB4B CYP26A1 ESCO2 CD109 FADS2 CDC20 PTTG1 ATAD2 TINAGL1 HIF1A FBLN1 TACC3 PHGDH H2AZ1 TYMS CCDC34 MVD BUB1B FSCN1

Column: NIHMS1810045-supplement-11.xlsx-Cluster_8-gene
Caption: components and a resolution of 0.1 visualized the distribution between 10 clusters (Fig. 5A, **Table S8**)
Genes (104): IGF1 FAT3 GNG11 BEST3 ITPR2 FILIP1L MAP3K8 CENPW CLNK NRIP3 PFKP TMEM61 NCALD IQGAP2 SEMA3C NCOA7 HIF1A FOXI2 ID2 RASSF6 LDHA CAMK2B DMRT2 FHL2 GABRB2 STMN1 CFTR TUBB SDC2 DST STAP1 HEPACAM2 KIT TMSB4X ANK2 DUSP4 LBH BPIFA2 DSC2 GADD45G HOMER3 BTG2 FOXI1 ID3 HMGB3 NICOL1 POSTN GAPDH THBS1 LAMA4 PDE1C TPM1 PARM1 EFHD1 NEURL1 ENC1 ADCY5 LTBP2 HES6 AZGP1 CLCNKB MARCKS PTMS FAM13C PHLDA1 CDA SOX4 ADGRF5 RARRES2 SEL1L TFF3 DGKI CNN3 PTGER3 SUCNR1 LGALS1 ATP6V1B1 CLCNKA MARCKSL1 NRP1 FAM43A TFCP2L1 KCNMA1 NGFR PLCG2 PROX1 STAC2 AKR1B1 FBXO32 NREP TMPRSS11E QPCT SLC35F3 ASCL3 RBP1 KCNH2 KLF4 MYLK BSND CEL ATP6V0A4 ASNS COL3A1 CENPM

Column: NIHMS1810045-supplement-11.xlsx-Cluster_9-gene
Caption: components and a resolution of 0.1 visualized the distribution between 10 clusters (Fig. 5A, **Table S8**)
Genes (138): TSPAN7 IGFBP3 HLA-DQB1 HLA-DPB1 PRSS23 IL33 LMCD1 ANGPTL4 CD93 FMO2 TMSB4X IRF1 VWF CD74 HLA-DQA1 PLK2 CXCL2 CXCL1 ICAM1 PIM1 MYC C2CD4B FXYD5 GADD45B DUSP23 FOXC1 TINAGL1 HLA-DRA VAMP5 OASL CD200 WNT4 ZFP36 BST2 MAST4 OLFML2A WWTR1 GNG11 MARCKS XAF1 HMOX1 SRGN ESAM SLC2A3 HLA-DRB1 SELE HLA-DRB5 KLF4 TUBB6 NPDC1 TNFAIP3 ETS2 SOD2 THBD LDHA TGM1 MT2A S100A10 C11orf96 SPRY1 CCL14 HSPG2 BMP4 STC1 CD34 KPNA2 ADIRF UPP1 SNCG ERG CDKN1A TCIM TIMP1 SOX7 MARCKSL1 CAV1 TM4SF1 HLA-DMA RAMP2 BCAM ARID5A CFB IFI27 PLAT MSN ADRB2 VIM ENO1 SLC25A25 ETS1 LEPR CDC42EP3 SOCS3 HLA-DPA1 NDRG1 HLA-DMB BCL3 MT1X LTF CEBPD NFKBIA NNMT GJA1 SPOCK2 CAV2 DLC1 TRIB1 AQP1 AKAP12 ENG CAVIN2 FAM107A IFITM3 GAPDH TNFAIP2 TCF4 IGFBP4 RNASE1 DUSP6 ABCG2 TNFRSF12A EMP1 SERPINB1 NEDD9 STOM ITGB4 CAVIN1 APOLD1 SPARCL1 CNN3 HEG1 CX3CL1 S100A16 LIFR PLVAP CD109 RND1 LOXL2

Column: NIHMS1810045-supplement-08.xlsx-Secretory-gene
Caption: between non CF and CF and also identified two distinct subsets of basal cells (**Table S5**)
Genes (48): ABCA13 SERPINB3 CLIC3 SLC6A14 PLAC8 FMO2 S100A4 KLK11 SYTL2 DEFB1 PI3 SERPINB4 AGR2 FBP1 CYP2F1 SCGB1A1 CLCA4 LY6D ADIRF ZG16B TMPRSS11D ATP12A SPINK5 KRT4 TM4SF1 TSPAN8 RDH10 ADAM28 RHOV TCN1 SPDEF GSTA1 BCAS1 SLC26A2 ELAPOR1 CSTA AQP5 CLDN4 RIMS1 CHST9 DAPL1 GABRP CXCL6 DHRS9 LYPD3 FAM3D UPK1B IL33

Column: NIHMS1810045-supplement-08.xlsx-Basal-Club-gene
Caption: between non CF and CF and also identified two distinct subsets of basal cells (**Table S5**)
Genes (429): AKR1B10 SLC3A2 BPIFA1 ADAM9 TENT5B PFKP LITAF MTFP1 MGAT4B LRRC61 PSAP MPV17L LDLR NCCRP1 TGM1 SLC6A20 COXFA4 MSMB GJC3 TSC22D3 TFCP2L1 TMEM37 FAM177A1 MAFF INSIG1 B3GALT5 SLC5A5 LDHA VMA22 TMEM106B NR2F6 B3GNT7 CCN1 ATP6V1B1 RHOU SPINT1 FTH1 DCXR B4GALT1 IRS2 SGK1 SULT2B1 CERS4 PRADC1 KLF9 ODAM PDE8B CELF2 SHISA2 BSPRY NOMO1 RAB15 UQCRFS1 RASSF4 GPI CTSD MICOS10 ZMAT3 TRIM16 PNPLA3 HLA-C SDCBP2 KLHDC7A HLA-DQA2 PNPLA2 EFNA1 LYPD2 COX14 G6PD ALOX15B SERPINF1 LMTK3 TMX2 HLA-DQB1 AMOTL2 ANTXR1 CLIC6 HSD11B2 QSOX1 MESP1 SPTSSA SPNS2 RAB32 CD14 MFSD1 MUC21 DUSP14 STK39 TIMM17A NIBAN2 NR3C2 CEACAM6 SYNGR1 STOM HOMER3 MT1X KCNE3 A4GALT LYNX1 CAPN2 HLA-DPA1 LCN2 MLPH NUPR1 IDI1 FUOM GCNT3 VSTM2L ARRDC2 SMAD9 CYCS EIF4EBP1 PCDH1 STAC2 TGFB2 PRKAA2 VGLL1 CD74 WWTR1 IFRD1 GRN FBXO2 VSIR PPP1R16B NDUFAF4 SLC46A3 WFDC2 VMO1 AKR1B1 S100P SCNN1A PLAAT4 PPP2R1A CDKN1A SCD SLC34A2 CTSA METRN ATP5MC3 CDC50A SHROOM3 PIM3 ATP1B1 CAPN13 SDC4 SPIRE1 ADGRG1 NQO2 SQSTM1 CCN2 MUC1 HLA-F PLXDC1 LXN SOD2 ALDH1A3 JUND XBP1 HLA-DMA RHOB NECTIN2 TMEM61 ANKRD1 GPRC5A HLA-DRB1 CES1 GADD45A SELENOM NTN4 ATP6V0B GIPC1 PIGR ABLIM1 AZGP1 UBE2L6 UNC93B1 COX17 RAB37 TIMP2 PLEKHB2 DDIT3 RNASE1 ME1 MMP15 HLA-A ASAH1 TINAGL1 IRS1 REPIN1 SLC16A3 C3 PLAAT3 KLF6 ACSL1 BSG CYP2F1 SLC60A1 HLA-DRA ELOVL5 PKN1 ACSS2 TGM2 BPIFA2 IQGAP2 ACTB NPC1 TPRN GSTK1 AKR1C2 DHCR24 CIAO2A PSCA H2AJ COX5A ALCAM ZNF114 TMBIM1 PPARGC1A TTC9 DUSP5 TMEM160 TNFSF9 PINK1 NDUFA6 PPM1H IVNS1ABP TSPAN13 NCOA4 INPP5J LURAP1L PLAAT2 RHBDD2 PRR15L PRSS22 ANPEP NICOL1 LIMCH1 WSB2 PPTC7 HIF1A DNAJC15 SRCAP HLA-DQA1 COX6A1 FOSL2 MYO1C COX7B ATF3 GAA EBP SLC25A4 CP NAMPT SLPI FBLN1 CRYL1 TP53I3 BBC3 FABP3 REEP3 GLRX CYB5R1 LGALS3BP MT2A PKM CFB GDF15 JTB MAN1C1 MPC1 KCNK5 TMEM125 LGALS3 CYP27A1 DUSP3 CHKA NBEA CD59 PPIF APOL2 SERINC2 ALDOA GCLC ERRFI1 SLC39A7 GAS6 MMP24OS ATP6V0E1 CDKN2B TPD52L1 LRRC26 CKMT1B HLA-DMB ITPKC STS RAB5IF CSRNP1 FAM107A TCIM HLA-DPB1 CXCL17 ZBTB16 MSMO1 DHCR7 HLA-B ATP6V1C2 CAPN8 FBXL17 KLF2 HOMER2 C6orf132 SIK1 EMC10 EPHX1 BHLHE40 CISD1 TACC2 WWC1 FTL RHOBTB3 PGAM1 RBPMS CYSRT1 FUT2 BATF GPNMB IL1R1 PODXL DUSP23 SDCBP FKBP5 BTNL9 CTSS PARD6B GSN PGD GHITM TXNRD1 KCNMA1 RRM2B CYP2A7 TSPAN1 STEAP3 ITM2C HIPK2 KRT7 RARRES1 EDN1 HIGD1A FASN ARHGDIB SLC5A1 AIG1 IDH3A RPN1 SERPINB6 AHCYL1 CYFIP2 SLC25A23 CKMT1A CPD CTSL HSBP1L1 BPIFB1 ASRGL1 BCL2L1 GOLM1 GOT1 ATP5F1B HSD17B2 CBR3 ATP13A5 LY96 CDR2L PRSS3 ACACB VSIG2 LPIN1 TNFRSF12A TRAM1 RAB17 CYSTM1 H2AZ1 ST3GAL4 DUSP10 DHRS3 KRT80 ACO2 BRI3 AK1 SEL1L3 PLPP1 ENO1 PORCN DUSP4 VWA5A RRAGD GPX1 SHB CCDC69 F2R ATP1A1 NDUFB9 CLEC11A AKR1C1 TMEM59 PXDC1 TP53INP2 CYP2A13 FBXO32 GPX2 UQCRQ GADD45B BPGM NPC2 PHACTR3 MGST1 PRSS8 PARM1 ECM1 GULP1 LACTB2 SLC25A39 PIP CYP1B1 NQO1 CLPTM1 ADM TFPI2

Column: NIHMS1810045-supplement-08.xlsx-Basal_1-gene
Caption: between non CF and CF and also identified two distinct subsets of basal cells (**Table S5**)
Genes (132): EGFR AKAP12 KRT14 ITGB4 UPP1 LAMB3 PALMD DSC3 TIMP1 CYP26A1 IFITM3 PLAT CTSV IGFBP3 C1R SULT1E1 SNAI2 MXRA5 CAV1 USP31 RASSF6 DSG3 CFAP251 ACTN1 LGALS1 SFN FJX1 MCAM WNT10A C1QTNF12 ALDH3A1 FLNA TYMP TNS4 MMP28 EGR3 ITGB6 LGALS7B ZFP36L2 CYP24A1 ITGAV MT1E CCDC3 COL7A1 CD109 SERPINB5 CPA4 MYC RBP1 TGFBI S100A2 GJA1 RAET1G KRT15 APP S100A10 SEMA5A CRLF1 COL17A1 DST TNC PRNP FRMD6 FAT1 PHLDA1 IFI44L LAMA3 KRT6A HTRA1 FST MRC2 TGM1 FGFBP1 PHLDB2 SNCG TNS3 PLP2 ANKH TENM2 BCAM DKK3 ITGA3 FAT2 SNCA ETS2 CAVIN1 CAVIN3 HCFC1R1 TNFRSF12A KRT5 TINAGL1 JAG2 ELN FSCN1 LGALS7 FHL2 SERPINF1 IGFBP2 CALD1 CDH3 PDPN NGFR IL18 LOXL4 CCND2 PDLIM7 RBBP8 WNT4 EFEMP1 CLDN1 APCDD1 KRT17 SLC7A5 ITGA6 NUAK1 PLTP LAMC2 CD44 HAS3 CA12 CTNNAL1 TSLP HBEGF G0S2 TP63 TUBB6 SH3BGRL3 TIMP3 CKB TPM2 DLK2 IGFBP6
